Source: Rummagene, which extracts columns of genes from supplementary tables. Genes are given as human symbols even where the study used another organism, and not in the table's order.

Genes (25): LRTM3, GRIN2B, NTRK2, SPTA1, LRP2, ERBB4, LRP1B, ARPP21, ABCC12, MUC16, DNAH9, NTRK3, CCL19, CCL21, COL22A1, DNAH5, REG1B, ST8SIA5, PTPRQ, CYP1A1, GREM1, NOS1, MYT1L, FAT3, MASP1
Column: main.nxml--Gene_name
Caption: and the mitochondrial enzyme ATP8 are both found in humans but not in mice (**Table 4**)  Human-mouse protein homologyM. musculusGenes upregulated upon infectionC14orf80CRIP1CCL25MUC5BND3DISP2ND4LATP8ZDHHC11BFGFR3EPPK1Control genesACTINRAB7TUBULINZO1MUC2

Genes (26): SPTA1, GRIN2B, DNAH9, NOS1, REG1B, LRP1B, CYP1A1, ABCC12, DNAH5, LRP2, LRTM3, MUC19, NTRK2, COL22A1, PTPRQ, MASP1, CCL21, NTRK3, ERBB4, FAT3, CCL19, MUC16, ST8SIA5, ARPP21, GREM1, MYT1L
Column: main.nxml--Feature_ID

Genes (12): ZDHHC11B, MT-ND3, MUC2, EPPK1, CRIP1, CCL25, DISP2, TEDC1, MUC5B, FGFR3, MT-ATP8, MT-ND4L
Column: main.nxml--Unnamed_0

Genes (63): GREM1, NTRK3, TMEM154, CD79A, HLA-DQA1, PAX5, SPTA1, RIPOR2, DNAH9, GRIN2B, DNAH5, CCR7, ST6GAL1, SLC2A12, RAB30, ST8SIA5, LYPD8, REG1B, MS4A1, LY9, PTPRQ, KYNU, RUBCNL, ABCC12, CCL21, BANK1, TNR, COL22A1, FAT3, CYBB, CD22, ADGRF1, DNAH2, CCL19, CD83, CYP1A1, LRTM3, CLCA4, ARHGAP25, CXCR4, MEF2C, WDFY4, NTRK2, FCMR, BACH2, KLHL6, TRPM3, MYT1L, CACNA1E, FCRL3, ARPP21, IFI6, MUC19, SELL, MUC16, LRP1B, FLRT2, ERBB4, LRP2, MASP1, NOS1, NIBAN3, C3
Column: mmc2.docx-0-Supplemental_Table_1_Human_Genes_downregulated_after_2h_Infection_with_S_Typhi
Caption: For the full list of downregulated genes, please see **Supplementary Table 1**  Supplementary Table 1Full table of downregulated human genes

Genes (61): MEF2C, BACH2, PTPRQ, CCR7, ARPP21, CYP1A1, DNAH5, FCRL3, LRTM3, DNAH9, TRPM3, HLA-DQA1, ABCC12, LRP1B, CCL19, NTRK2, ST8SIA5, RUBCNL, WDFY4, SELL, TNR, KLHL6, REG1B, ARHGAP25, FLRT2, PAX5, ADGRF1, RAB30, CYBB, SLC2A12, RIPOR2, CD83, IFI6, LYPD8, FAT3, CD79A, NIBAN3, MASP1, CCL21, MUC16, ST6GAL1, ERBB4, COL22A1, MYT1L, DNAH2, C3, CD22, CXCR4, NTRK3, LY9, KYNU, GREM1, GRIN2B, CLCA4, SPTA1, TMEM154, NOS1, CACNA1E, FCMR, LRP2, BANK1
Column: mmc2.docx-0-Supplemental_Table_1_Human_Genes_downregulated_after_2h_Infection_with_S_Typhi_3
Caption: For the full list of downregulated genes, please see **Supplementary Table 1**  Supplementary Table 1Full table of downregulated human genes

Paper: PMC6013756
